Paper: PMC12645998
Gene lists read by software from the paper's tables and supplementary files (Rummagene). Names were converted to human gene symbols, whatever the organism studied; row order is not kept.

Column: jvi.01034-25-s0001.pdf-2-C1
Genes (8): C5 C2 C7 C3 C12orf57 C4A C6 C9
